Source: Rummagene, which extracts columns of genes from supplementary tables. Genes are given as human symbols even where the study used another organism, and not in the table's order.

Genes (870): ABAT, ABCB1, ABCC1, ABCC9, ABCG2, ABL1, ACACB, ACE, ACHE, ACKR3, ACLY, ACP1, ADA, ADAM17, ADAMTS4, ADAMTS5, ADCY1, ADCY10, ADK, ADORA1, ADORA2A, ADORA2B, ADORA3, ADRA1A, ADRA1D, ADRA2A, ADRA2B, ADRA2C, ADRB1, ADRB2, ADRB3, AGPAT2, AGTR1, AGTR2, AHCY, AHR, AKR1A1, AKR1B1, AKR1B10, AKR1C1, AKR1C2, AKR1C3, AKR1C4, AKT1, AKT2, AKT3, ALB, ALDH1A1, ALDH2, ALDH3A1, ALDH5A1, ALK, ALOX12, ALOX15, ALOX5, ALOX5AP, ALPG, ALPL, AMPD1, AMPD2, AMPD3, AMY1A, AOC3, APEX1, APH1A, APH1B, APP, AR, ARG1, ASAH1, ATIC, ATP12A, ATP1A1, ATP2A1, AURKA, AURKB, AVPR1A, AVPR2, AXL, BACE1, BACE2, BAD, BAZ2A, BAZ2B, BCAT2, BCHE, BCL2, BCL2A1, BCL2L1, BCL2L10, BCL2L2, BMP1, BRAF, BRD2, BRD3, BRD4, BRPF1, BRS3, BTK, C1R, C5AR1, CA1, CA12, CA13, CA14, CA2, CA3, CA4, CA5A, CA5B, CA6, CA7, CA9, CACNA1H, CACNA2D1, CALCRL, CAMK2B, CAPN1, CASP1, CASP3, CASP7, CASP8, CASR, CBR1, CCKAR, CCKBR, CCNA2, CCNB1, CCNB2, CCNB3, CCND1, CCND2, CCND3, CCNE1, CCNE2, CCNT1, CCR1, CCR2, CCR5, CD38, CD81, CDC25A, CDC25B, CDC25C, CDC42BPA, CDC45, CDC7, CDK1, CDK19, CDK2, CDK3, CDK4, CDK5, CDK5R1, CDK6, CDK8, CDK9, CES1, CES2, CETP, CFD, CFTR, CHEK1, CHRM1, CHRM2, CHRM5, CHRNA7, CHRNB2, CHRNB4, CHUK, CISD1, CIT, CLK1, CLK2, CLK3, CLK4, CMA1, CNR1, CNR2, COMT, CPA1, CPA3, CPB1, CPB2, CPT1A, CPT1B, CPT2, CREBBP, CRHR1, CSF1R, CSNK1A1, CSNK1D, CSNK2A1, CTNNB1, CTRC, CTSA, CTSB, CTSD, CTSG, CTSK, CTSL, CTSS, CTSV, CXCL8, CXCR1, CXCR2, CXCR4, CYP11B1, CYP11B2, CYP17A1, CYP19A1, CYP1A1, CYP1A2, CYP1B1, CYP24A1, CYP26A1, CYP26B1, CYP27B1, CYP2C19, CYP2C9, CYP2D6, CYP3A4, CYP51A1, DAO, DAPK1, DAPK3, DCTPP1, DDR1, DGAT1, DHFR, DHODH, DNM1, DNMT1, DPP4, DPP7, DPP8, DRD1, DRD2, DRD3, DRD4, DUSP3, DUT, DYRK1A, DYRK1B, DYRK2, ECE1, EDNRA, EDNRB, EGFR, EGLN1, EIF4A1, EIF4H, ELANE, ELOVL6, ENPP2, EP300, EPAS1, EPHA2, EPHB4, EPHX1, EPHX2, EPRS1, ERBB2, ERN1, ESR1, ESR2, ESRRA, ESRRB, ESRRG, F10, F13A1, F2, F2R, F2RL1, F3, F9, FAAH, FABP1, FABP2, FABP3, FABP4, FABP5, FADS1, FAP, FASN, FDFT1, FDPS, FEN1, FFAR1, FFAR4, FGF1, FGF2, FGFR1, FGR, FKBP1A, FKBP5, FLT1, FLT3, FLT4, FNTA, FNTB, FOLH1, FRK, FUCA1, FUT4, FUT7, FYN, G6PD, GABBR1, GABRA1, GABRA2, GABRA3, GABRA5, GABRA6, GABRB2, GABRB3, GABRG2, GALK1, GALR3, GAPDH, GBA1, GC, GCG, GCGR, GCK, GGH, GIPR, GLI1, GLI2, GLO1, GLP1R, GLUL, GNRHR, GPBAR1, GPER1, GPR35, GPR55, GPR84, GRB2, GRIK1, GRIK2, GRIN1, GRIN2B, GRK1, GRK2, GRK3, GRK5, GRK6, GRM1, GRM2, GRM4, GRM5, GSK3A, GSK3B, GSR, GSTK1, GUSB, GYS1, HAO1, HAO2, HCAR2, HCK, HCRTR1, HCRTR2, HDAC2, HDAC3, HDAC4, HDAC6, HDAC9, HIF1A, HK1, HK2, HLCS, HMGCR, HMOX1, HNF4A, HPGD, HPGDS, HPSE, HRAS, HRH3, HRH4, HSD11B1, HSD11B2, HSD17B1, HSD17B14, HSD17B2, HSD17B3, HSD17B7, HSD3B1, HSF1, HSP90AA1, HSP90AB1, HSP90B1, HSPA1A, HSPA8, HTR1A, HTR1B, HTR2A, HTR2B, HTR2C, HTR4, HTR6, HTR7, HTT, IARS1, ICAM1, ICMT, IDE, IDH1, IDO1, IGF1R, IGFBP1, IGFBP2, IGFBP3, IGFBP4, IGFBP5, IGFBP6, IKBKB, IKBKE, IL2, IL6, IL6ST, ILK, IMPDH1, IMPDH2, INMT, INSR, IRAK4, ITGA2B, ITGA4, ITGAL, ITGAV, ITGB1, ITGB2, ITGB3, ITGB5, ITGB6, ITGB7, ITK, JAK1, JAK2, JAK3, KAT2B, KAT5, KCNA3, KCNA5, KCNH2, KCNJ3, KCNJ5, KCNJ6, KCNK2, KCNK3, KCNK9, KCNMA1, KCNN4, KCNQ1, KDM1A, KDM2A, KDM4A, KDM4B, KDM4C, KDM4D, KDM4E, KDM5A, KDM5B, KDM5C, KDM6B, KDR, KIF11, KIT, KLK1, KLK2, KMO, KMT5A, LCK, LDHA, LDHB, LDLR, LGALS3, LGALS4, LGALS7, LGALS8, LGALS9, LIMK1, LIPA, LIPC, LIPE, LIPG, LNPEP, LRRK2, LTA4H, LTB4R, LYN, LYPLA1, LYPLA2, MAG, MALT1, MAOA, MAOB, MAP2K1, MAP2K2, MAP3K11, MAP3K19, MAP3K20, MAP3K5, MAP3K7, MAP3K8, MAPK1, MAPK10, MAPK11, MAPK14, MAPK3, MAPK8, MAPK9, MAPKAPK2, MAPT, MARK2, MAST3, MB, MCL1, MDM2, MDM4, MEN1, MERTK, MET, METAP1, METAP2, MGAM, MGLL, MIF, MKNK1, MKNK2, MME, MMEL1, MMP1, MMP12, MMP13, MMP14, MMP16, MMP2, MMP3, MMP7, MMP8, MMP9, MPEG1, MPG, MPI, MPO, MTNR1A, MTNR1B, MTOR, MYLK, NAAA, NAMPT, NAT1, NCSTN, NEK2, NEK6, NFE2L2, NFKB1, NMBR, NMUR2, NOS1, NOS2, NOTUM, NOX4, NPC1L1, NPY5R, NQO2, NR0B2, NR1H2, NR1H3, NR1H4, NR1I2, NR1I3, NR3C1, NR3C2, NTRK1, NUAK1, ODC1, OGA, OPRD1, OPRK1, OPRM1, OXER1, OXTR, P2RX3, P2RX7, P2RY12, P4HTM, PABPC1, PAK1, PAM, PARP1, PARP10, PARP14, PARP15, PARP2, PCSK7, PDCD4, PDE10A, PDE2A, PDE3A, PDE3B, PDE4A, PDE4B, PDE4C, PDE4D, PDE5A, PDE6D, PDE7A, PDGFRA, PDGFRB, PDK1, PDPK1, PER2, PFKFB3, PGD, PGF, PGGT1B, PGK1, PGR, PHF8, PHOSPHO1, PI4KB, PIK3CA, PIK3CB, PIK3CD, PIK3CG, PIK3R1, PIM1, PIM2, PIM3, PIN1, PIP4K2C, PITRM1, PKN1, PLA2G10, PLA2G1B, PLA2G2A, PLA2G4A, PLA2G4B, PLA2G5, PLA2G7, PLAA, PLAU, PLEC, PLG, PLK1, PLK3, PLK4, PNP, POLA1, POLB, POLR1A, PPARA, PPARD, PPARG, PPM1B, PPP1CA, PPP1CC, PPP2CA, PPP5C, PRCP, PREP, PRKAA1, PRKAA2, PRKCA, PRKCB, PRKCD, PRKCG, PRKCH, PRKD1, PRKD2, PRKDC, PRMT3, PRSS1, PSEN1, PSEN2, PSENEN, PTAFR, PTGDR, PTGDR2, PTGER1, PTGER2, PTGER3, PTGER4, PTGES, PTGFR, PTGIR, PTGS1, PTGS2, PTK2, PTK2B, PTK6, PTP4A3, PTPN1, PTPN11, PTPN2, PTPN22, PTPN6, PTPRC, PTPRF, PTPRS, PYGL, PYGM, QDPR, QPCT, RAC1, RAF1, RARB, RASGRP3, RBP4, RCE1, RELA, REN, RET, RGS4, RGS8, RIPK2, RNASEH1, ROCK1, ROCK2, RORA, RORB, RORC, ROS1, RPA1, RPS6KA2, RPS6KA3, RPS6KA5, RPS6KB1, RXRA, RXRB, RXRG, S1PR1, S1PR2, S1PR3, S1PR5, SAE1, SCARB1, SCD, SCD5, SCN10A, SCN2A, SCN9A, SELE, SELL, SELP, SERPINA6, SERPINE1, SHBG, SHH, SIGMAR1, SIRT2, SLC10A2, SLC16A1, SLC16A3, SLC18A3, SLC22A12, SLC22A6, SLC28A3, SLC29A1, SLC2A1, SLC2A2, SLC2A3, SLC5A1, SLC5A2, SLC5A4, SLC6A12, SLC6A2, SLC6A3, SLC6A4, SLC6A9, SLC9A1, SLCO1B1, SMARCA2, SMO, SMYD2, SNCA, SOAT1, SPHK1, SPHK2, SQLE, SRC, SRD5A1, SRD5A2, SREBF2, SSTR5, ST3GAL3, ST6GAL1, STAT1, STAT3, STAT5B, STK17B, STK33, STS, SYK, TAAR1, TACR1, TACR2, TACR3, TAS2R31, TBK1, TBXA2R, TBXAS1, TDO2, TDP1, TDP2, TEK, TERT, TGFBR1, TGFBR2, TGM1, TGM2, THRA, THRB, TK1, TKT, TLR4, TLR9, TNF, TNFRSF1A, TNKS, TNKS2, TNNC1, TNNI3, TNNI3K, TNNT2, TOP1, TOP2A, TP53, TPMT, TRPA1, TRPC3, TRPC6, TRPM8, TRPV1, TRPV4, TSPO, TTK, TTL, TTR, TUBB1, TUBB3, TXK, TYK2, TYMP, TYMS, TYR, TYRO3, UBA2, UBLCP1, UGCG, UGT2B7, UPP1, UQCRB, UTS2R, VAV1, VCAM1, VCP, VDR, VEGFA, VHL, WDR5, WEE1, XDH, XIAP, YWHAG
Column: pone.0269087.s004.xlsx-components_targets-Unnamed_2
Caption: **S2 Table**  The details of network pharmacology results.(XLSX)  Click here for additional data file

Genes (882): ABAT, ABCB1, ABCC1, ABCC9, ABCG2, ABL1, ACACB, ACE, ACHE, ACKR3, ACLY, ACP1, ADA, ADAM17, ADAMTS4, ADAMTS5, ADCY1, ADCY10, ADK, ADORA1, ADORA2A, ADORA2B, ADORA3, ADRA1A, ADRA1D, ADRA2A, ADRA2B, ADRA2C, ADRB1, ADRB2, ADRB3, AGPAT2, AGTR1, AGTR2, AHCY, AHR, AKR1A1, AKR1B1, AKR1B10, AKR1C1, AKR1C2, AKR1C3, AKR1C4, AKT1, AKT2, AKT3, ALB, ALDH1A1, ALDH2, ALDH3A1, ALDH5A1, ALK, ALOX12, ALOX15, ALOX5, ALOX5AP, ALPG, ALPL, AMPD1, AMPD2, AMPD3, AMY1A, AOC3, APEX1, APH1A, APH1B, APP, AR, ARG1, ASAH1, ATIC, ATP12A, ATP1A1, ATP2A1, AURKA, AURKB, AVPR1A, AVPR2, AXL, BACE1, BACE2, BAD, BAZ2A, BAZ2B, BCAT2, BCHE, BCL2, BCL2A1, BCL2L1, BCL2L10, BCL2L2, BMP1, BRAF, BRD2, BRD3, BRD4, BRPF1, BRS3, BTK, C1R, C5AR1, CA1, CA12, CA13, CA14, CA2, CA3, CA4, CA5A, CA5B, CA6, CA7, CA9, CACNA1H, CACNA2D1, CALCRL, CAMK2B, CAPN1, CASP1, CASP3, CASP7, CASP8, CASR, CBR1, CCKAR, CCKBR, CCNA1, CCNA2, CCNB1, CCNB2, CCNB3, CCNC, CCND1, CCND2, CCND3, CCNE1, CCNE2, CCNT1, CCR1, CCR2, CCR5, CD38, CD81, CDC25A, CDC25B, CDC25C, CDC42BPA, CDC45, CDC7, CDK1, CDK19, CDK2, CDK3, CDK4, CDK5, CDK5R1, CDK6, CDK8, CDK9, CES1, CES2, CETP, CFD, CFTR, CHEK1, CHRM1, CHRM2, CHRM5, CHRNA3, CHRNA4, CHRNA7, CHRNB2, CHRNB4, CHUK, CISD1, CIT, CLK1, CLK2, CLK3, CLK4, CMA1, CNR1, CNR2, COMT, CPA1, CPA3, CPB1, CPB2, CPT1A, CPT1B, CPT2, CREBBP, CRHR1, CSF1R, CSNK1A1, CSNK1D, CSNK2A1, CTNNB1, CTRC, CTSA, CTSB, CTSD, CTSG, CTSK, CTSL, CTSS, CTSV, CXCL8, CXCR1, CXCR2, CXCR4, CYP11B1, CYP11B2, CYP17A1, CYP19A1, CYP1A1, CYP1A2, CYP1B1, CYP24A1, CYP26A1, CYP26B1, CYP27B1, CYP2C19, CYP2C9, CYP2D6, CYP3A4, CYP51A1, DAO, DAPK1, DAPK3, DCTPP1, DDR1, DGAT1, DHFR, DHODH, DNM1, DNMT1, DPP4, DPP7, DPP8, DRD1, DRD2, DRD3, DRD4, DUSP3, DUT, DYRK1A, DYRK1B, DYRK2, ECE1, EDNRA, EDNRB, EGFR, EGLN1, EIF4A1, EIF4H, ELANE, ELOVL6, ENPP2, EP300, EPAS1, EPHA2, EPHB4, EPHX1, EPHX2, EPRS1, ERBB2, ERN1, ESR1, ESR2, ESRRA, ESRRB, ESRRG, F10, F13A1, F2, F2R, F2RL1, F3, F7, F9, FAAH, FABP1, FABP2, FABP3, FABP4, FABP5, FADS1, FAP, FASN, FDFT1, FDPS, FEN1, FFAR1, FFAR4, FGF1, FGF2, FGFR1, FGR, FKBP1A, FKBP5, FLT1, FLT3, FLT4, FNTA, FNTB, FOLH1, FRK, FUCA1, FUT4, FUT7, FYN, G6PD, GABBR1, GABBR2, GABRA1, GABRA2, GABRA3, GABRA5, GABRA6, GABRB2, GABRB3, GABRG2, GALK1, GALR3, GAPDH, GBA1, GC, GCG, GCGR, GCK, GGH, GIPR, GLI1, GLI2, GLO1, GLP1R, GLUL, GNRHR, GPBAR1, GPER1, GPR35, GPR55, GPR84, GRB2, GRIK1, GRIK2, GRIN1, GRIN2B, GRK1, GRK2, GRK3, GRK5, GRK6, GRM1, GRM2, GRM4, GRM5, GSK3A, GSK3B, GSR, GSTK1, GUSB, GYS1, HAO1, HAO2, HCAR2, HCK, HCRTR1, HCRTR2, HDAC2, HDAC3, HDAC4, HDAC6, HDAC9, HIF1A, HK1, HK2, HLCS, HMGCR, HMOX1, HNF4A, HPGD, HPGDS, HPSE, HRAS, HRH3, HRH4, HSD11B1, HSD11B2, HSD17B1, HSD17B14, HSD17B2, HSD17B3, HSD17B7, HSD3B1, HSF1, HSP90AA1, HSP90AB1, HSP90B1, HSPA1A, HSPA8, HTR1A, HTR1B, HTR2A, HTR2B, HTR2C, HTR4, HTR6, HTR7, HTT, IARS1, ICAM1, ICMT, IDE, IDH1, IDO1, IGF1R, IGFBP1, IGFBP2, IGFBP3, IGFBP4, IGFBP5, IGFBP6, IKBKB, IKBKE, IL2, IL6, IL6ST, ILK, IMPDH1, IMPDH2, INCENP, INMT, INSR, IRAK4, ITGA2, ITGA2B, ITGA4, ITGAL, ITGAV, ITGB1, ITGB2, ITGB3, ITGB5, ITGB6, ITGB7, ITK, JAK1, JAK2, JAK3, KAT2B, KAT5, KCNA3, KCNA5, KCNE1, KCNH2, KCNJ11, KCNJ3, KCNJ5, KCNJ6, KCNK2, KCNK3, KCNK9, KCNMA1, KCNN4, KCNQ1, KDM1A, KDM2A, KDM4A, KDM4B, KDM4C, KDM4D, KDM4E, KDM5A, KDM5B, KDM5C, KDM6B, KDR, KIF11, KIT, KLK1, KLK2, KMO, KMT5A, LCK, LDHA, LDHB, LDLR, LGALS3, LGALS4, LGALS7, LGALS8, LGALS9, LIMK1, LIPA, LIPC, LIPE, LIPG, LNPEP, LRRK2, LTA4H, LTB4R, LYN, LYPLA1, LYPLA2, MAG, MALT1, MAOA, MAOB, MAP2K1, MAP2K2, MAP3K11, MAP3K19, MAP3K20, MAP3K5, MAP3K7, MAP3K8, MAPK1, MAPK10, MAPK11, MAPK14, MAPK3, MAPK8, MAPK9, MAPKAPK2, MAPT, MARK2, MAST3, MB, MCL1, MDM2, MDM4, MEN1, MERTK, MET, METAP1, METAP2, MGAM, MGLL, MIF, MKNK1, MKNK2, MME, MMEL1, MMP1, MMP12, MMP13, MMP14, MMP16, MMP2, MMP3, MMP7, MMP8, MMP9, MPEG1, MPG, MPI, MPO, MTNR1A, MTNR1B, MTOR, MYLK, NAAA, NAMPT, NAT1, NCSTN, NEK2, NEK6, NFE2L2, NFKB1, NMBR, NMUR2, NOS1, NOS2, NOTUM, NOX4, NPC1L1, NPY5R, NQO2, NR0B2, NR1H2, NR1H3, NR1H4, NR1I2, NR1I3, NR3C1, NR3C2, NTRK1, NUAK1, ODC1, OGA, OPRD1, OPRK1, OPRM1, OXER1, OXTR, P2RX3, P2RX7, P2RY12, P4HTM, PABPC1, PAK1, PAM, PARP1, PARP10, PARP14, PARP15, PARP2, PCSK7, PDCD4, PDE10A, PDE2A, PDE3A, PDE3B, PDE4A, PDE4B, PDE4C, PDE4D, PDE5A, PDE6D, PDE7A, PDGFRA, PDGFRB, PDK1, PDPK1, PER2, PFKFB3, PGD, PGF, PGGT1B, PGK1, PGR, PHF8, PHOSPHO1, PI4KB, PIK3CA, PIK3CB, PIK3CD, PIK3CG, PIK3R1, PIM1, PIM2, PIM3, PIN1, PIP4K2C, PITRM1, PKN1, PLA2G10, PLA2G1B, PLA2G2A, PLA2G4A, PLA2G4B, PLA2G5, PLA2G7, PLAA, PLAU, PLEC, PLG, PLK1, PLK3, PLK4, PNP, POLA1, POLB, POLR1A, PPARA, PPARD, PPARG, PPM1B, PPP1CA, PPP1CC, PPP2CA, PPP5C, PRCP, PREP, PRKAA1, PRKAA2, PRKAB1, PRKAG1, PRKCA, PRKCB, PRKCD, PRKCG, PRKCH, PRKD1, PRKD2, PRKDC, PRMT3, PRSS1, PSEN1, PSEN2, PSENEN, PTAFR, PTGDR, PTGDR2, PTGER1, PTGER2, PTGER3, PTGER4, PTGES, PTGFR, PTGIR, PTGS1, PTGS2, PTK2, PTK2B, PTK6, PTP4A3, PTPN1, PTPN11, PTPN2, PTPN22, PTPN6, PTPRC, PTPRF, PTPRS, PYGL, PYGM, QDPR, QPCT, RAC1, RAF1, RARB, RASGRP3, RBP4, RCE1, RELA, REN, RET, RGS4, RGS8, RIPK2, RNASEH1, ROCK1, ROCK2, RORA, RORB, RORC, ROS1, RPA1, RPS6KA2, RPS6KA3, RPS6KA5, RPS6KB1, RXRA, RXRB, RXRG, S1PR1, S1PR2, S1PR3, S1PR5, SAE1, SCARB1, SCD, SCD5, SCN10A, SCN2A, SCN9A, SELE, SELL, SELP, SERPINA6, SERPINE1, SHBG, SHH, SIGMAR1, SIRT2, SLC10A2, SLC16A1, SLC16A3, SLC18A3, SLC22A12, SLC22A6, SLC28A3, SLC29A1, SLC2A1, SLC2A2, SLC2A3, SLC5A1, SLC5A2, SLC5A4, SLC6A12, SLC6A2, SLC6A3, SLC6A4, SLC6A9, SLC9A1, SLCO1B1, SMARCA2, SMO, SMYD2, SNCA, SOAT1, SPHK1, SPHK2, SQLE, SRC, SRD5A1, SRD5A2, SREBF2, SSTR5, ST3GAL3, ST6GAL1, STAT1, STAT3, STAT5B, STK17B, STK33, STS, SYK, TAAR1, TACR1, TACR2, TACR3, TAS2R31, TBK1, TBXA2R, TBXAS1, TDO2, TDP1, TDP2, TEK, TERT, TGFBR1, TGFBR2, TGM1, TGM2, THRA, THRB, TK1, TKT, TLR4, TLR9, TNF, TNFRSF1A, TNKS, TNKS2, TNNC1, TNNI3, TNNI3K, TNNT2, TOP1, TOP2A, TP53, TPMT, TRPA1, TRPC3, TRPC6, TRPM8, TRPV1, TRPV4, TSPO, TTK, TTL, TTR, TUBB1, TUBB3, TXK, TYK2, TYMP, TYMS, TYR, TYRO3, UBA2, UBLCP1, UGCG, UGT2B7, UPP1, UQCRB, UTS2R, VAV1, VCAM1, VCP, VDR, VEGFA, VHL, WDR5, WEE1, XDH, XIAP, YWHAG
Column: pone.0269087.s004.xlsx-components_targets-Total_components_targets
Caption: **S2 Table**  The details of network pharmacology results.(XLSX)  Click here for additional data file

Genes (407): AARS1, ABCA1, ABCA3, ABCA4, ABCB1, ABCB4, ABL1, ACE, ACTA1, ACTA2, ACTC1, ACTG2, ACVRL1, ADA, ADIPOQ, ADRB2, AGER, AGL, AGT, AGTR1, AKT1, ALB, ALMS1, ALOX5, APC, APOA1, APOB, APOE, APOL1, APP, AR, ARCN1, ASXL1, ATM, ATP11A, ATP7B, B2M, BCL2, BCR, BDNF, BMP6, BMPR2, BRAF, BRCA1, BRCA2, C3, C4A, CALCA, CASP3, CASP8, CASR, CAT, CAV1, CBL, CC2D2A, CCL11, CCL2, CCL3, CCL5, CCN2, CCND1, CCR5, CCR6, CD4, CD40, CD40LG, CD79A, CDH1, CDKN2A, CEP290, CFH, CFTR, CHAT, CLCN5, CLEC7A, COL1A1, COL1A2, COL2A1, COL3A1, COL4A1, COL4A3, COL4A4, COL4A5, COMT, CP, CPT2, CREBBP, CRP, CSF2, CSF2RA, CSF3, CTLA4, CTNNB1, CXCL10, CXCL12, CXCL8, CXCR3, CXCR4, CYBA, CYBB, CYBC1, DIPK1A, DNAH5, DNM2, DSP, DYNC1H1, DYNC2H1, ECE1, EDN1, EDN3, EDNRA, EDNRB, EGF, EGFR, EGR2, EIF2AK4, ELANE, ELN, ENG, EPHX1, EPO, ERBB2, ESR1, F2, F3, F5, F8, F9, FAM13A, FAS, FASLG, FBN1, FCGR2A, FGF2, FGF23, FGFR1, FGFR2, FGFR3, FIG4, FLNA, FN1, FOXF1, FOXP3, GAA, GALC, GANAB, GARS1, GATA3, GATA4, GATA6, GBA1, GDAP1, GDNF, GFAP, GJA1, GJB1, GJB2, GLA, GPT, GSTM1, GSTP1, GUCY2C, H2AC18, HBB, HEXA, HEXB, HFE, HGF, HIF1A, HLA-A, HLA-B, HLA-C, HLA-DPB1, HLA-DQA1, HLA-DQB1, HLA-DRB1, HLA-G, HMOX1, HNF1B, HP, HRAS, HSPA4, HSPB1, HTR2A, HYDIN, ICAM1, IDUA, IFNA1, IFNG, IGF1, IGHMBP2, IL10, IL10RA, IL12B, IL13, IL17A, IL17F, IL18, IL1A, IL1B, IL1RN, IL2, IL23R, IL2RA, IL4, IL5, IL6, INF2, INPP5E, INS, INVS, IRF5, ITGAM, JAG1, JAK2, JUP, KCNK3, KIF1B, KIT, KRAS, LAMP2, LEP, LIPA, LITAF, LMNA, LPL, LRP5, LRRC56, LRRK2, LTA, LTBP4, MAP2K1, MAPK1, MAPK14, MAPT, MARS1, MBL2, MECP2, MEFV, MFN2, MGP, MIF, MKS1, MME, MMP1, MMP12, MMP2, MMP3, MMP9, MPL, MPO, MPZ, MT-ATP6, MT-CO1, MT-CYB, MT-ND1, MTHFR, MTOR, MUC1, MUC5AC, MUC5B, MYBPC3, MYC, MYH11, MYH6, MYH7, MYLK, NAGLU, NCF1, NCF2, NCF4, NEFL, NF1, NFKB1, NKX2-1, NKX2-5, NLRP3, NOD2, NOS2, NOS3, NOTCH1, NPC1, NPC2, NPHP1, NPHP3, NPHS2, NPPA, NPPB, NR3C1, NRAS, OFD1, PARK7, PARN, PDE4A, PDGFRA, PDGFRB, PIK3CA, PINK1, PKD1, PKD2, PKHD1, PLAT, PLAU, PLG, PLP1, PMP22, PMS2, POLG, PON1, PPARG, PRKAG2, PRKN, PRTN3, PSAP, PSEN1, PTEN, PTGS2, PTPN11, PTPN22, PYGM, RAF1, RBP4, REN, RET, RNASE3, RPL36A-HNRNPH2, RPL5, RTEL1, RUNX1, RYR1, SCGB1A1, SCN5A, SDHB, SELP, SERPINA1, SERPINA3, SERPINC1, SERPINE1, SETBP1, SFTPA1, SFTPA2, SFTPB, SFTPC, SFTPD, SH3TC2, SLC11A1, SLC17A5, SLC34A1, SLC6A4, SLPI, SMAD3, SMAD4, SMAD9, SMN1, SMPD1, SNCA, SOD1, SOS1, SOX10, SPINK1, SPP1, SQSTM1, SRC, STAT1, STAT3, STAT4, STN1, TBX1, TBX4, TBX5, TERT, TET2, TF, TGFB1, TGFB2, TGFBR1, TGFBR2, THBD, THPO, TIMP1, TLR2, TLR4, TLR5, TMEM67, TNF, TNFRSF11A, TNFRSF11B, TNFRSF1A, TNFSF11, TNNI3, TNNT2, TP53, TRPV4, TSC1, TSC2, TTN, TTR, TYMP, UMOD, VCAM1, VCP, VDR, VEGFA, VHL, VWF, WT1, ZAP70
Column: pone.0269087.s004.xlsx-COPD_targets-Selected_targets_according_to_median_value
Caption: **S2 Table**  The details of network pharmacology results.(XLSX)  Click here for additional data file

Genes (108): ABCB1, ABL1, ACE, ADA, ADRB2, AGTR1, AKT1, ALB, ALOX5, APP, AR, BCL2, BRAF, CASP3, CASP8, CASR, CCND1, CCR5, CFTR, COMT, CPT2, CREBBP, CTNNB1, CXCL8, CXCR4, ECE1, EDNRA, EDNRB, EGFR, ELANE, EPHX1, ERBB2, ESR1, F2, F3, F9, FGF2, FGFR1, GBA1, HIF1A, HMOX1, HRAS, HTR2A, ICAM1, IL2, IL6, JAK2, KCNK3, KIT, LIPA, LRRK2, MAP2K1, MAPK1, MAPK14, MAPT, MIF, MME, MMP1, MMP12, MMP2, MMP3, MMP9, MPO, MTOR, MYLK, NFKB1, NOS2, NR3C1, PDE4A, PDGFRA, PDGFRB, PIK3CA, PLAU, PLG, PPARG, PSEN1, PTGS2, PTPN11, PTPN22, PYGM, RAF1, RBP4, REN, RET, SELP, SERPINE1, SLC6A4, SNCA, SRC, STAT1, STAT3, TERT, TGFBR1, TGFBR2, TLR4, TNF, TNFRSF1A, TNNI3, TNNT2, TP53, TRPV4, TTR, TYMP, VCAM1, VCP, VDR, VEGFA, VHL
Column: pone.0269087.s004.xlsx-108_common_targets-Node
Caption: **S2 Table**  The details of network pharmacology results.(XLSX)  Click here for additional data file

Paper: PMC9200335
